Paper: PMC6935987
Gene lists read by software from the paper's tables and supplementary files (Rummagene). Names were converted to human gene symbols, whatever the organism studied; row order is not kept.

Column: JPN-14-222.nxml--Gene
Caption: without cleft palate.[5] The different genes implicated in causing nemaline myopathy are listed in **Table 1**  Associated genes and functions in nemaline myopathiesACTA1TPM2TPM3NEBTNNT1KLHL40CFL2KBTBD13LMOD3
Genes (9): ACTA1, CFL2, KBTBD13, KLHL40, LMOD3, NEB, TNNT1, TPM2, TPM3
